Paper: PMC8148460
Source: Rummagene, which extracts columns of genes from supplementary tables. Genes are given as human symbols even where the study used another organism, and not in the table's order.

Column: aging-13-202935-s005.doc-0-Gene_expression
Caption: CI = 1.563 (1.146–2.130) were related to the OS of CC (Supplementary Figure 5, **Supplementary Table 4**)
Genes (5): MICA, MICB, ULBP1, ULBP2, ULBP3
